Paper: PMC9517303
Source: Rummagene, which extracts columns of genes from supplementary tables. Genes are given as human symbols even where the study used another organism, and not in the table's order.

Column: ijerph-19-11282.nxml--Question
Caption: to men (p = 0.008). Finally, the statistical significant differences can be found at **Table 4**  Statistically Significant DifferencesB2B7B9C4C2C8B5C7
Genes (5): CD80 C7 PLEKHM1 C2 C4A
